Paper: PMC7140378
Gene lists read by software from the paper's tables and supplementary files (Rummagene). Names were converted to human gene symbols, whatever the organism studied; row order is not kept.

Column: 13053_2020_140_MOESM1_ESM.docx-0-A_The_research_CRC_gene_panel
Caption: In individual II-I and II-II, family **1**  Additional file 1: Supplementary Table S1. Genes included in our gene panels. A) The research CRC gene panel. B) The clinical CRC gene panel
Genes (33): APC, AXIN2, BLM, BMPR1A, BRCA1, BRCA2, BUB1, CHEK2, EPCAM, EXO1, FAN1, FOCAD, GALNT12, GREM1, IPMK, MLH1, MLH3, MSH2, MSH3, MSH6, MUTYH, NTHL1, PMS1, PMS2, POLD1, POLE, PTEN, RINT1, RPS20, SMAD4, SMAD9, STK11, TP53

Column: 13053_2020_140_MOESM1_ESM.docx-0-B_The_clinical_CRC_gene_panel
Caption: In individual II-I and II-II, family **1**  Additional file 1: Supplementary Table S1. Genes included in our gene panels. A) The research CRC gene panel. B) The clinical CRC gene panel
Genes (16): APC, AXIN1, BMPR1A, GREM1, MLH1, MSH2, MSH3, MSH6, MUTYH, NTHL1, PMS2, POLD1, POLE, PTEN, SMAD4, STK11
